Paper: PMC12559030
Source: Rummagene, which extracts columns of genes from supplementary tables. Genes are given as human symbols even where the study used another organism, and not in the table's order.

Column: CNS-31-e70634-s001.xlsx-Table_S2_DMP-Unnamed_8
Genes (194): NBPF26, MID1IP1, SAMD4A, ZNF385C, PLEKHB1, HMGB3, MRAS, RPL29, TRIP10, COL1A2, NFATC4, SLC5A11, FANCC, EZR, FOXJ1, MUC3A, PDE9A, KLK6, A2ML1, TBX6, PLAG1, IP6K3, DAPK2, ROM1, CASC3, PADI2, HMGN2, WSCD1, MAP4K4, DDAH2, ANO1, ZNF652, DDB2, PLPP2, PAM16, KIF5B, BDH2, NFKBIA, CARHSP1, ODC1, DBI, SYDE1, ZCCHC17, ISYNA1, PCYOX1L, RHOQ, GAREM2, PPIC, PRR13, FBN3, KIF1C, GTF2IRD2B, SYCP2L, F10, CMTM3, TST, CHST14, LDLRAP1, GDF11, PHYHD1, PHGDH, CPNE2, MUC12, SYTL1, QDPR, ANKRD40, COL27A1, GTF2H3, MCM7, SPACA6, EBF4, PNMA5, ASPA, ARRDC2, GLI1, ANLN, ANKRD30B, RIPOR3, FAM107A, KCNJ10, LRRC39, LOC122526780, GCKR, SERPINB6, CENPB, TEAD2, CCDC77, FKBP10, S100A4, ZNF334, CNKSR3, ZBBX, TCF7L1, CHRNA2, SLC43A3, RBP7, MYCBPAP, ZBTB7B, CARD11, TCF19, NWD1, GPER1, SLC25A18, ST6GALNAC2, CSRP1, NDE1, NRIP2, EMP3, PREX1, ADAM33, ITGA10, TMPRSS5, GLUL, RAB31, ST6GAL2, MED29, GPR108, SLC25A20, PRTN3, CHRAC1, TAF1D, MTSS2, PIEZO2, SIPA1, CARD6, FREM3, GARNL3, LHPP, MIF4GD, VASP, CCDC69, SMTN, CDK18, SZRD1, SMIM3, INPPL1, SMOX, GIPR, DSCC1, SLC16A6, PCOLCE, ITGB5, GALNT6, ASCL1, DLL4, RENBP, PLEKHM2, DNAH5, LRRC1, SLC4A11, PAAF1, SLC25A48, FFAR4, AQP6, GPCPD1, MCHR2, DOCK1, GALM, ANGPT2, ARHGEF37, DENND2A, PTP4A2, ACTMAP, TIGD1, ATF7IP2, SDSL, ALDH1A1, DOK3, ZCCHC24, CRTAP, CPM, MEIS3, TNS1, FOXO4, JADE3, CTF1, PHF19, APLN, HSD11B2, ITPKB, SLC6A12, PRELP, PPP1R3C, KANK2, MAPKAPK2, POLR3GL, CHCHD7, GRM5, SLC4A2, FAM107B, PLXNB1, SLC6A9, MAPKAPK3, SERTAD3

Column: CNS-31-e70634-s001.xlsx-Table_S6_miRNA2gene-Unnamed_3; CNS-31-e70634-s001.xlsx-Table_S6_miRNA2gene-Unnamed_5
Genes (226): SETDB1, ITGA11, TGFB2, FKBP5, FLT1, MYB, JAG1, ACVR2B, CTNNB1, IFNAR1, E2F3, ITIH5, KRAS, RCOR3, SLC1A2, GDF5, GPR85, VDAC1, PIK3R1, MYCN, CDC7, SUZ12, SPRY1, BTC, NOS3, SERPINB9, TRIM24, KLHL11, CHUK, SEC23A, SPRED1, PPM1D, TET1, DICER1, PMAIP1, ARHGAP32, DKK1, TET3, TDG, CPEB3, TET2, BCL7A, AKT3, HBEGF, COL4A2, GJA1, AGO2, CPEB4, SP1, PDGFRB, VHL, FOXO3, CYP2C19, PTEN, ADAM12, SH3PXD2A, CDK6, MAPK1, COL5A2, FGB, CLDN1, MCM5, FN1, CA2, EGFR, PLAU, ADAMTS9, RUNX2, TJAP1, LEPR, MYC, RAF1, PER1, FGA, CFL2, NMI, TRAF4, BMI1, CEACAM6, TFEB, LPL, PIN1, PXDN, AKT2, HMGCR, KLF9, EFNA1, CCNT2, HMGB2, NFIA, IGF1R, ROBO1, FGG, SMAD3, MARCKS, IGF1, YWHAZ, COL10A1, NTF3, NTRK2, DNMT3A, CDH11, SOX5, NAV3, ABL1, TBK1, PTPN13, IKBKB, SPARC, PTK2B, CRK, RGS5, S100B, PPP1R13B, SIRT1, FBLN5, KLF4, KREMEN2, VEGFA, PROP1, TUBB3, XIAP, ZEB1, SRGAP2, G3BP2, RNASEL, DUSP1, LAMC2, SRC, CCND2, KDM5B, PIK3R3, KEAP1, ATG12, UBQLN1, RB1, TLN2, NOTCH1, MCL1, TAB2, ZEB2, ITGB1, ZFP36, CRKL, CDKN1A, CD276, TRIM68, HBP1, TAB3, COL1A2, COL4A1, MET, CDK2, MSN, GATA4, CCNG1, SOX4, IMPDH1, MMP2, PDCD10, BRD7, MYLK, FOXO1, PRDX3, TGIF1, MUC1, COL2A1, RHOA, HNF1B, RPS6KB1, JAZF1, NOTCH2, ZFPM2, BCL2, RASGRP1, TIMP2, CCNE2, SERPINH1, DNMT3B, VCAN, GLUL, CD93, ERRFI1, ITGA6, HMGA2, PRKACB, TGFBR2, CALCR, YY1AP1, KDR, AHR, ALDH5A1, FBN1, EDNRA, ATG9A, ZFPM1, NCAM1, USP25, MUC13, LPAR1, ROCK2, SLC22A7, SFRP2, SLCO1B1, TMEM64, COL3A1, IRAK4, RND3, SOX6, PRKCZ, CACNA1C, ZNF217, CASP3, JPT1, NASP, DNAJC3, RRAS2, BACE1, CDC42, MMP9, PRODH, TNFAIP3, LOX, SAPCD2, ETS1, SLC2A1

Column: CNS-31-e70634-s001.xlsx-Table_S7_ceRNA_edges-Unnamed_1; CNS-31-e70634-s001.xlsx-Table_S7_ceRNA_edges-Unnamed_5
Genes (297): LIN28B, LIN28A, AGO1, VHL, PLAU, AR, THRB, MAPK9, ATM, WEE1, RUNX2, CAMTA1, ITCH, NR1H3, MYB, PHLPP2, RBL1, SMYD3, TWIST1, PDGFRA, MITF, IL6R, HCN2, ETS1, STAT3, TCF4, SYCP1, CDC25A, MMP16, FADD, MAP2K1, SLC16A1, GRIA2, ACTG1, CSF1R, EFNB1, RB1, RASSF6, BACE1, HIPK2, CLOCK, FYN, CCL2, RHOG, DUSP6, MSH2, MEIS1, HMGA2, E2F2, ABCG2, NRAS, FXN, CEBPB, PROX1, TNFSF11, NLK, SOS1, SNAI2, ZIC3, RBL2, FOS, TGFBR1, CDKN1B, MYO10, IFNGR1, PIK3R1, PRAP1, SAMHD1, RAC1, CLDN1, RHOC, TUSC3, REST, SOX6, PTPN11, BCL2, JAG1, SKI, HIVEP2, RNF2, SMAD2, JAK1, SPHK1, PRRX1, LDOC1, PTBP1, GJA1, TRIM32, INPP4B, MECP2, EGR1, IFNG, ZNRD2, LRIG1, AGTR1, IKBKE, CDK2, IGF1R, CSNK1A1, BAX, CCN2, AHR, HIF1A, RGS5, HSPD1, HBP1, CTHRC1, RAD51, CTLA4, IGF2BP2, SDCBP, TNFRSF10A, HCN4, GRIA3, SART3, NOTCH1, CD274, ANXA2, DAB2, CPEB4, IL13RA1, CASP3, DOCK1, LGR4, EDN1, KAT2B, TRIB3, NFATC1, TP53INP1, MTDH, TAB2, ITGB3, SOCS6, PGR, PKIA, MXI1, APC, TCEAL1, DDIT4, NR2E1, CPEB1, EZH2, FYRD1, GCSAM, PPP3CA, IFNB1, CEBPA, XIAP, TSHZ3, ARID2, MAPK13, RASSF1, MAFB, AKT2, FOXA2, TIMP1, PTEN, CDK4, RALA, ACVR1, MET, MYLK, ZNF763, CASP7, FOXO3, CAPNS1, ZNF652, B4GALT1, SH3PXD2A, TERT, PRKCD, FGF7, TERF1, NOS3, VEGFA, MAPK1, VIM, ESR1, CCN1, RAP1B, CYP2J2, MSH6, RGS16, RUNX1, MAPK14, CPEB3, SPI1, TGFBRAP1, JARID2, SMAD7, TM6SF1, MTMR3, JADE1, KRAS, IRS2, GPR78, XRCC6, E2F1, GATA6, RPTOR, GRIA1, BCL2L11, CASP8, CDX2, TLR4, SEL1L, CCND1, JUN, RGS4, RAP2A, MYC, KDM3A, DUSP5, HMGA1, CDC34, KLF6, HRAS, PURA, CASC3, PTPN22, CDK6, ELK3, RUNX3, MAP3K10, ATG5, ICAM1, PLAG1, RDH10, DDX3X, NFKB1, CCNA2, PRKN, IGF2BP1, INPP5D, DET1, CTNNB1, IQGAP1, COL16A1, RELA, NFATC2IP, SELE, NR3C2, ROCK2, BCL6, MMP2, PSIP1, SIRT1, CAV1, STAT1, WIF1, UHRF1, E2F5, TFAM, PIM1, KCNJ2, MLH1, E2F3, RRAS, CTDSPL, GPD1L, PBX3, NFKBIZ, CKAP5, NR3C1, PPP1R13L, CD151, SGPL1, MATR3, HOXA11, CDKN1A, HOMEZ, RNF123, MCL1, PRDM1, E2F6, SMAD5, FBXW7, MFN2, SMOX, RPIA, SHANK2, HSPA1A, PIK3CA, BACH1, APP, CCND2, COL3A1, UQCRFS1, ITGB1, SOCS1, ROCK1, CDH2, SMAD1, HNRNPA2B1, FLOT1, RHOA, CBL

Column: CNS-31-e70634-s001.xlsx-Table_S8_SNP_eqtl_gene-Unnamed_1
Genes (38): ZNF221, ZNF283, ZNF180, ZNF226, BCAM, APOC1, ZNF223, ZNF229, ZNF235, ZNF404, ZNF222, ZNF230, ZNF225, ZNF234, CLPTM1, APOE, LYPD5, ZNF155, APOC4, ZNF227, ZNF285, DACT3, CBLC, PVR, APOC2, SMG9, MARK4, IGSF23, CEACAM20, ZNF284, CEACAM19, ZNF112, ZNF45, NECTIN2, CEACAM16, EXOC3L2, ZNF233, ZNF224

Column: CNS-31-e70634-s001.xlsx-Table_S8_SNP_eqtl_gene-Unnamed_8
Genes (39): ZNF234, CLPTM1, DACT3, ZNF404, BCAM, IGSF23, ZNF223, ZNF283, ZNF221, PVR, ZNF226, APOE, ZNF235, ZNF229, APOC4, ZNF233, ZNF227, APOC1, ZNF45, CEACAM20, APOC2, ZNF284, ZNF225, CEACAM16, ZNF222, ZNF230, CBLC, LYPD5, ZNF155, SMG9, ZNF112, ZNF224, CEACAM19, ZNF180, EXOC3L2, NECTIN2, FNDC3A, ZNF285, MARK4

Column: CNS-31-e70634-s001.xlsx-Table_S9_snp2gene_tissue_exp-Supplementary_Table_9_54_GTEx_tissues_gene-specific_expression_matrix; CNS-31-e70634-s001.xlsx-Table_S9_snp2gene_tissue_exp-Unnamed_1
Genes (35): APOE, DACT3, ZNF285, CLPTM1, ZNF235, ZNF283, ZNF221, LYPD5, ZNF45, ZNF225, PVR, ZNF404, ZNF230, ZNF234, IGSF23, ZNF223, BCAM, ZNF227, APOC4, ZNF222, CEACAM19, SMG9, ZNF155, APOC1, NECTIN2, APOC2, CBLC, CEACAM16, MARK4, ZNF112, ZNF226, ZNF284, ZNF233, ZNF180, ZNF224

Column: CNS-31-e70634-s001.xlsx-Table_S11_AD_mouse_DEG-Unnamed_8
Genes (549): FBXL3, CRYBB3, SLC12A8, DCDC2B, NODAL, JMJD1C, OSM, MAPDA, MFSD11, THOC2, ZNF846, GBGT1, CTBS, NAA15, CENPP, CES1, ZNF507, OAZ3, IVD, CDH19, SCRN3, GNMT, TASP1, RAD18, LSM10, TRPM1, RNF168, BLOC1S5, NR2C2, TRAF7, PDS5A, MTX2, ZHX1, ARHGEF15, CLOCK, NIM1K, ITGB2, TSLP, BCL2A1, NDE1, MOB1B, HLA-DMB, TDRD3, GGACT, GYS2, ZFP28, BLM, PNPT1, COL5A2, RHBDF2, RBBP9, GTF2H3, ZNF112, ANKRD23, IMPA1, RSBN1, GLMN, EPS8L1, AP5M1, TOPBP1, CCL25, GRAP, MYL3, CKS1B, MYO9A, NEK9, CYP4B1, SPATA32, TRIM21, CTSH, RGR, LIN54, GTF2H1, PDGFRL, ASPRV1, ZBTB1, ZMYM5, CYP1B1, PRDM5, RBM11, MEIG1, DDX10, HELLS, CDHR4, HYAL2, FASTKD2, C4A, RRM1, TCTA, ZNF654, KRI1, KLHL5, CLEC12B, NRG4, AZI2, C4B, NFATC4, IGSF5, PRICKLE3, PAFAH2, GREM1, TIPARP, PRR11, CCDC125, LYPLAL1, CEP192, STX12, NOL8, RAPGEF3, SPAG6, ZNF146, COL6A3, FGF7, METAP2, FCGR3B, TRIM23, ARHGAP12, DBF4, SIPA1, TAMM41, CARF, LACTB2, LDLRAD4, ACTL10, PRIM2, BMP4, UFM1, RPL7L1, FUZ, BIRC5, DLX1, GYPC, KRIT1, IMP4, AMN1, PSCA, TCEA1, HAUS6, GZMK, SLC30A4, CACUL1, DOCK6, MBIP, GSTCD, RBM3, TRMU, CYP2F1, RPL5, USP1, TRAT1, RXFP2, MKLN1, SLC16A3, ZNF443, CTDSPL2, CCSER2, EYA4, STK38L, SOX17, ABCG2, SF3B1, RSAD1, COL23A1, TOMM22, SPEF1, SLC14A1, ZNF280C, XRCC6, NPR1, SLC35A5, PRSS50, CNTLN, TBC1D15, NHLRC2, ZNF711, MDM2, C1orf74, LATS1, PCNA, SLC11A1, HLA-A, MYLIP, MB, IL23A, SLC16A5, METAP1D, TCF12, KLHL24, GAS1, BCLAF1, NPPA, SEPSECS, POPDC2, FETUB, FANCM, MAP4K5, POLR3F, ZNF382, SNX2, KBTBD8, NPHP1, AMER1, LRRC56, CSGALNACT2, ZNF266, NEIL3, NDOR1, ZNF445, ADORA2B, NBN, DNAH11, CCDC171, EAPP, TCIRG1, RHBDF1, CDKN1A, PTGER4, TRDMT1, CTRL, YOD1, ZNF423, SYTL2, CILP2, MBOAT1, GJD3, SIX5, ZNF248, GAL3ST4, SP8, CEP55, ABHD10, SH3BP2, PARP16, MYSM1, GPR3, MTRF1, CCL28, MAN1A1, NCAPD3, VPS36, ZNF541, STAC, AP4E1, ARHGEF39, BHMT, CYBB, GTF2H2, GPCPD1, ZAR1L, CTPS2, TUBB1, CCNH, NUDT22, MYT1, PLA1A, ANKRD28, BGLAP, TDRD9, IQCC, POP4, PCDHA11, ZC3H7A, ARHGAP27, STRN3, RPA2, BMPR1A, COL7A1, HTR1F, ACTR6, CCDC160, KIFC1, HMGB2, IRX2, C11orf16, FGFBP3, SCAI, STON1, ZNF778, SLC25A36, EFCAB12, ZNF106, POMC, COMP, RC3H2, ZNF207, OXT, ZSCAN26, LZTS2, CHST7, AP1G2, ZIC5, TDRKH, SCARF2, IRAK2, LRRC40, C6orf141, SERHL2, TFDP2, UBXN7, SECISBP2L, GNGT2, KCP, DMD, ZNF830, DHX36, API5, APOE, ASCC3, ZRANB3, METTL25, RNF141, ROR1, FAM186B, RGL3, PAX2, NCKAP5, PTCD3, RARS2, TGDS, B4GALT1, PHF7, ASF1B, GABRR2, DCLRE1C, BAZ2B, SPG7, PARP10, KDM4C, TM4SF5, B3GALT4, KIAA0040, BZW1, SSR3, NKAP, FCGR3A, PLCXD2, ATP13A4, ACCS, CCR5, LUM, DNTTIP2, PUS10, PPP1R8, PRDM13, RCC1, CIMAP1C, IAH1, SLC14A2, WDR5B, BAG2, TEX30, PAX4, TAF2, PRRX2, AP3M1, FMNL2, ADAM9, BNIPL, REV1, PPEF1, RGS9BP, SLC38A6, GLT8D1, KANK1, WRN, KNOP1, EXOSC8, MTF2, KRT17, RALGPS2, USP53, PDK1, ZNF705A, MST1R, PAWR, STX17, MECR, ARID4B, SLC22A1, GDPD2, KLF6, TRIM47, ZNF8, PUM2, SLC26A2, SUZ12, SYNE2, MOSPD2, EIF3E, ZFP37, HSPA13, MRAS, CSTL1, MED6, NQO1, RCBTB2, MKX, CDHR1, LYRM9, C1QTNF2, ENO4, CEP164, PRDM16, CLU, MRPL1, METTL4, RBL2, MITD1, PKD2, ARMC3, EIF4B, OPRD1, FAM76B, BDP1, NAMPT, TG, TTC22, SBF2, DCTN6, DOCK11, SLC30A5, DEPDC1B, KRT15, RAD51AP1, TICAM2, ITGA8, HIF3A, ZIC4, NUSAP1, G2E3, SAV1, BTBD3, FPGT, AURKA, CACNB4, SGCB, GLRX2, WDR20, ANKRD49, CEP57, PIK3C2A, ZPLD1, HMCN2, FUT7, KCNK5, SCGB3A1, EVA1A, SH3PXD2B, TNFRSF11B, C5orf24, PKN2, DCAF17, RTP2, CMBL, CXADR, MAU2, MBD4, IDH2, ZNF25, BHMT2, SEC22A, IL31RA, ABHD14B, CBLC, P2RX3, IBSP, CDC42EP4, DIMT1, ITGA2, KLHL28, VPS54, ST7L, UCP3, ACACB, HOOK1, TIPE2, GLRA1, MDM4, PCDHGB6, PKN3, TCEANC, PALMD, SS18, BLOC1S3, CWC22, KATNBL1, CFL2, ZNF879, GABRA4, CHM, NUP88, SLC26A7, CDC27, SERPINA1, ZMYND11, RBMX, WDR73, PRDM12, CDADC1, GNL2, GFAP, ID1, FAM76A, GPSM2, MRC2, RASSF7, CUL4A, DLGAP5, HAPLN1, PTPN21, GSTA5, SIX1, SPMIP5, DMC1, DTX3L, GJA1, MRPL32, POLE3, ASF1A, TWF1, SOX18, SMCO3, NUP43, OSR1, FBXO24, SNX13, ZIC2, SLC47A1, LGALS8, SCFD1, MAP3K6, TMCC3, ALKBH3, METTL18, CPXM1, NCF2, EAF2, CUL1, ITPKB, BRIX1, CIRBP, SP4, GEMIN4, EZR, COMMD3-BMI1, RAX, FYTTD1, CDCA7L, STAG1

Column: CNS-31-e70634-s001.xlsx-Table_S11_AD_mouse_DEG-Unnamed_24
Genes (7): XRCC6, CDKN1A, HMGB2, COL5A2, APOE, CLOCK, RBL2
